Source: Rummagene, which extracts columns of genes from supplementary tables. Genes are given as human symbols even where the study used another organism, and not in the table's order.

Genes (2097): ALKBH7 NGEF SYT12 NECTIN3 AMMECR1L SLC36A2 ETFB TST NNT RPA2 IL6ST NR1I4 GOLM1 PITPNC1 EPHX2 CNTFR CLTC CBR4 IARS2 PPP2R2B RORA DDB2 SUOX OXNAD1 TLR3 MAGI1 PTCH1 TSPAN12 PLSCR1 TICAM1 PMP22 HMGB1 CAVIN3 NFIA CNN3 ADGRG1 RDH5 SLC30A5 ETV4 FOS CMTM6 SP5 ZMPSTE24 SFXN5 WEE1 TACC3 FADS2 FMN2 ITM2C AGPAT5 P3H3 PPP1R1A BCKDHB TRIP6 STOM SESN3 CLMN TGIF2 AMOTL1 ATP5F1C DSN1 PNPLA2 CELF2 SARDH SALL3 SIAE PDZD11 CSRP1 TMEM164 PANK2 LNPEP COX10 APH1A F5 PIGO DMP1 HECTD2 GLDC LYN NUDT19 PLPP4 FGD6 ADAMTS5 RILP GCSH LRP10 MCCC1 DHCR7 LRRC23 MAT2A ABHD13 HSD17B10 B2M CCND3 TTLL11 ABAT CCND1 EPHX1 TRPT1 IQCE AMPD3 MAOB CHIC1 TMT1A TMEM43 H2AJ PTPN12 TCN2 DAAM2 HSDL2 MYRIP CCDC122 TOB2 VGLL4 ATF3 B4GALT4 ACOT1 STT3B GRN RRBP1 TIPIN ETFDH TMEM168 GEMIN8 SOCS4 LACTB AXL PARVA DTX1 PAQR4 FGD4 EYA4 SC5D NACC2 PANK1 PKN2 TOM1L1 SBNO2 ACAA2 DHX40 WNT7B DTX3L OCRL CCDC85A QPCTL HSD17B4 ASPNAT CPE ETAA1 NEK6 ACOT6 CCDC25 SLC37A2 ELOVL2 ABCA5 SYDE1 PTPRF ANKRD40 TMCO1 PPP1R15B KYAT1 SEMA4A YAP1 IL17RD FARP1 ANKRD16 NADK ENTPD2 FABP7 PLCE1 CACNB1 CARMIL1 VIT GHR EVC EIF5 GABRG1 SFMBT2 NUP98 PACRG HHATL PER3 PMPCB KDM5B NOTCH2 NHERF1 QKI NTRK2 PAG1 GEM VEGFA METTL9 PTPN2 RBM20 PDHA1 DBT WWC2 RWDD4 NSMAF PLN MYO10 DAG1 SCRG1 POLG ADGRG6 SAMD9L DNAJB9 MAGI3 TULP3 SLC4A4 TNFRSF19 MCM3 GFAP RHBDD1 TXNDC5 EMC8 TMED5 ACYP2 GPC5 EVC2 CCDC6 ADAMTS1 HDAC8 MFSD1 NRXN1 CAPN2 S100A1 MR1 TLCD5 ADAMTS6 PDGFC BCAN NEK8 DDT MANF LCLAT1 ENTPD1 MFGE8 KLHL32 ARRDC3 ENO1 ACOT13 MAPRE2 FCHO2 NPEPL1 ITPKB MPV17 ZFP36L2 SORL1 PTER SLC39A14 MORN2 TRIM21 SQOR SLC2A10 MFN1 TNFSF12 MED25 ITGB1BP1 N4BP2 NOTCH3 MANEA RXRA TTF2 GALNT15 ACSBG1 METTL5 CLASP2 RAB30 VCL SLC22A4 KCNIP3 TRIB2 NRXN2 SLC25A34 DECR1 LRP8 DAZAP2 CACHD1 PFN4 FOXRED2 APOC3 SUPV3L1 PPP1R3D DISP1 ETFRF1 E2F6 DOCK1 MED7 GABRA2 EYA1 CCDC34 RGS20 PGGHG GSTO2 RECK FZD2 PEX16 ADCYAP1R1 TTC14 STAG1 SLC8B1 PLXNB1 IMPA2 CCDC51 GABBR1 B3GALT1 BMP7 SDHC ALDH1L1 GALNT1 MACF1 TMEM184C IFITM2 TEX9 NCOA1 GABRB1 IDH2 EPS15 MAP2K6 GPAM CPXM1 CIDEB GOLIM4 IER2 DRP2 BCR POU2F1 LRRC51 DPP7 FOSB ABCD4 PYGM GM2A VASN ARSA DENND1A PDGFRL CDH10 CAD CEBPD MRPL28 ITGB5 NCAPD2 ARHGAP27 LMCD1 OSGEPL1 SCRN2 KCNK2 MANSC1 TBC1D2B NPEPPS CADM1 FGFR1 PLXDC2 APLN SLC29A2 PXMP2 CBS PINK1 RGS7 BPHL CBX5 PPTC7 RAB35 MAPK12 PGM3 NEO1 YES1 DDAH2 GPLD1 ETNPPL RASA2 GALNT4 FRRS1 SLC1A4 ST6GAL1 RNASE10 OAT ARHGAP12 ABR EMID1 BMPR1A EPHB3 ROM1 FGFBP3 ELAVL1 TMOD3 IFITM3 DYNLRB2 ANKS3 VAMP8 RTP4 ZFAND3 GUSB HEPACAM SLC39A13 DENND2A TECTB DHX33 ACO1 PPM1K ALDH4A1 ASB6 IQGAP1 SLC14A1 PRC1 CKLF PURB HGF COMT TNFAIP2 PAQR7 TIMP4 PELI2 TRDMT1 IFT57 NAT8 FBXL4 PLEKHF2 NBN GHDC SON MTX3 PRDM5 IQGAP3 NUDT7 AFG1L AHR EIF1AY SELENBP1 PURA PON2 SLC3A2 CDC73 PRELP ESRRA RGMA RFTN2 EGFR MXRA8 NSDHL CTTN PER2 TXNIP EFHD2 SSR1 PROS1 LUZP1 ANGPT1 SGO2 CYBRD1 IRF3 TRAK1 PLPP3 RAPGEF3 SDCBP TCF25 GTF3C2 HSPA4L TOR1AIP1 RUFY3 AQR PLIN2 KCNN2 HMGB2 PPFIA1 STXBP4 FDX1 ABI1 SPRED1 SLC25A33 MRPS14 STK38L RSBN1 ERBB2 LSAMP B4GALT1 RBL2 HSD3B7 CDC42SE1 TMIE PPARGC1A DAB1 PSAT1 SPIN1 KRCC1 VAMP5 FZD4 LYSMD2 HADHB BTBD7 KCNU1 DYNC2LI1 MCM9 VTI1A PRDM16 CS USP54 DOLK GPD2 STAT3 SMPDL3B FXYD1 TMCC1 CPT2 ATF1 RDH10 BCL2L13 SLC25A5 CLIC1 EPC1 GGH SLC13A5 FGF1 NIPA2 GLIS3 SLC12A9 UTP6 FDFT1 RAB11B CTNND1 GSTM5 RAB22A TTC32 KLF4 PSAP GABPA EMP2 PPIG MKS1 ARAP1 MEST PWWP3B CSPP1 PPP1R3C NPAS3 SCARA3 SLC39A12 RDM1 SMPD1 BTBD1 PHYH CHST11 CLPX ANKRD6 ACP2 BTG2 CPNE2 DCXR VWA5A SNAPC2 ACTB ACSL3 POMT2 HTRA1 PDE9A ITIH3 DHRS1 ACADVL RBPMS2 PTPN9 DOCK11 PHLPP1 MGLL LRIG1 ZEB2 THRSP ELK3 MEIS1 FMO2 LRP1 RASA3 CKB CKAP4 SERPINF2 ZAP70 ISCU HYAL1 ANKRD29 PLCG1 KCND1 SPARC LAP3 DYRK1A MPST NUF2 WRNIP1 AK2 TAGLN SLC25A42 IFT54 PTDSS2 PPP2R5A PIK3CA AMFR KCTD14 AGTRAP ABHD11 METTL15 SLC39A1 PIGG NUMA1 HAPLN1 TEKT4 EPHA5 EPDR1 PTPRZ1 TPBG LRRC8A RCBTB2 ZBTB7C UGDH PNKD ENDOG SKP2 TPH2 PIP4P2 PLCB3 MAPKAPK3 ATP2A2 PYCR3 CRYZ SH3PXD2B GPD1 MDGA2 DDR2 POLR3H CHCHD2 FXN NMB ECI1 DISP3 GBP2 PNPLA7 MAN2A2 GPR19 GRK3 ANO1 PLA2G7 HADH EGFL6 ALDH2 EZR PSMC3IP GSTA4 CYFIP1 EHD2 AGA MTM1 AMPD2 MAOA PLIN3 IDH3B FOXO1 DDIT3 TRAM1 VNN1 TIMP3 PCBD2 SGSM2 NR3C2 IRF1 DERL1 PROCR ALDH1A1 RPF1 E2F5 HMGN1 DAPP1 MAPK4 PHGDH ZHX3 TRAF3 SMOX RBP1 TOP1 B4GALT7 MMP14 RSU1 NEBL NPR2 CHST7 PDGFD OSBPL9 CLYBL PRKAG1 M6PR MERTK TMEM176B PDE8B RIMS4 PMM1 LOXL3 KLF15 PPT1 STK38 RIPK1 NRP1 SLC12A4 NMT2 UGP2 TTYH1 BCL10 TTC8 RHOC COQ10B SMARCD2 ATP1B2 MED12 CPEB3 NT5C2 CELSR1 PTS XPR1 KALRN TOX TRIOBP OAF GPR37L1 CASKIN1 ARAP2 DHRS4 ARHGAP21 FKBP7 VEGFB PDGFRB FBLN1 LMNA ACAD8 SUCLG1 PSD2 INHBB APH1B PRKD3 HSPA2 DNAI4 AHCYL1 SAMD14 CTSO TBC1D12 ADCY8 BCAR3 MAGEH1 EEF2K SPEG TOM1 MEF2D SLC26A6 DNER GPER1 SLC2A8 TOR2A MASP1 CDK5RAP2 OTUD1 PLCD1 SOX21 MTARC2 PAIP1 LUC7L2 BRD8 PDE4B KIF1B PALLD GPM6A LHX2 MXD4 ABHD6 LDLR SLC1A3 ARX VCAM1 HIBADH SALL2 RIDA LRPAP1 SLC7A11 MKLN1 POLDIP2 ID2 HACL1 FOXO3 UBE2F PACSIN3 TRPM3 ADRB1 TNFRSF1A GRIN2C TMEM176A MYOM3 TRMT11 SLC12A7 DDHD1 FMO5 LRRK2 TM9SF2 LIMD1 PRRX1 UBR5 WNK2 SIRPA ARHGEF17 TAX1BP1 SWAP70 RFX4 STAT5A SPIRE1 B9D1 JAK1 SLC30A10 AIFM1 CIT CACNG8 CDC25B NR1D2 FREM2 MID1 RNF149 NCAM1 CLU RHOJ RNF121 SPAG9 CMTM3 SYNE1 MFAP3L CWF19L2 PGM2 PLEC HES5 DIO2 KCNG4 FNDC3B NQO2 SEC14L2 ANTXR1 PFKFB4 C1QTNF5 HIVEP3 CAV2 NFS1 LPP CYB561A3 NAT2 SPARCL1 MMUT CAMK2G CHST1 TMEM41B AGT CTNNBIP1 GPR146 TM2D3 PEA15 SMPDL3A ANK2 INVS RHOQ TANK ITSN1 TJP2 PIR DGKB FJX1 HELB DDAH1 NAGA CHPT1 ELMOD3 ATAD3A ADGRL3 SLC39A11 FHL1 ACAD11 SSBP1 RHOBTB2 CHIC2 ORAI3 MSMO1 BBS2 SLC31A1 TTPA AP1S2 ASTN1 MICALL2 NLRX1 DPY19L3 RYK ADD3 TMEM106C TK1 DCHS1 TNFAIP8 RB1 ACSS1 CNOT10 OLFML1 GABRA4 MEGF10 LIX1 KCNE5 C1QTNF6 SAP30L PRDX6 TPCN1 SLC6A11 TRMT2A ABCB9 DKK3 SUFU EFEMP2 PLPP1 ATL2 TSPAN33 PTGS1 PEX3 NUDT12 DGCR6 MCCC2 GAS1 SOX5 SLC35F5 TSPAN7 PTGFRN TJP1 SAT1 RASL10B AMIGO1 SLC2A12 CASP6 FBXO4 GCDH BACE1 EGR1 TMEM47 ATAD2 TMC7 FGFR2 RGS12 BHLHE40 ADGRB2 HIVEP1 NPL CCND2 ZNRF3 KLHL25 C2 GRID2 LSM6 ORAI1 HSD17B11 ZFP91 PEX13 STARD8 ANTXR2 VIM CNNM2 DHTKD1 PHYHIPL PRNP FABP5 ASPM CTDNEP1 PDK2 ANP32E CAT TTC19 SLC25A29 GJB2 ATE1 CRIP2 GLIS2 P2RX7 GAS2L1 ART3 POU3F4 RO60 ADHFE1 SLC15A2 SRR RAMP1 SORCS2 CDC42EP4 EIF4G3 TPX2 CEBPA RHCG KDM3A KIFC3 SNCAIP RBBP9 FAM120C NR4A1 RNF6 C4B ELF5 NDUFS4 GALM PPM1M PTAR1 LDHB CPNE3 DLG5 IGSF11 CDC14A L2HGDH GDPD2 KLF12 STAT5B CROT DMD TXNDC9 GULP1 PLXNB2 SPAG1 GBE1 USP2 SUN2 CBFB TGFB3 LPCAT1 ABHD3 GPM6B EPAS1 MRPL35 AARD MOB1A ACADL SRGAP3 RABEP1 SOAT1 PARP3 BMP2K SLC6A1 TPMT RFXANK THBS4 TMBIM6 TAGLN3 MRPS6 MFHAS1 RAB13 LONRF3 BLOC1S5 RAB43 CST3 ARHGEF12 IDS SLC25A18 NEDD9 ESPL1 LIX1L ALDH7A1 ALS2CL ACOT11 HACD2 NR2E1 CRTAP FAT1 MRPL13 PRKRA CTSZ CAPN7 AGPAT3 NFKBIZ ATG7 CHD1 EIF4EBP1 PEX7 PHF21A UNC13C ABHD10 H2AZ2 SH3BGRL LRRC2 CNTF MIER1 VPS54 PSPH BMPER CCDC90B GJB6 MTMR11 ARHGAP26 KIF2C PCDH20 PRODH HSPA8 SLC25A16 SALL1 PYGB PPP3R2 SNX5 RAB29 SLC27A1 LTBP1 TOR1AIP2 SLC49A4 TRIM34 TDRD3 FZD9 ZNF385A PIAS1 TLCD4 SLC20A1 RETSAT NRARP SPSB4 AGFG2 CCDC8 SDSL RGL3 SRSF10 FIP1L1 KCNJ10 CDC42BPG ST6GALNAC4 GGTA1 CD320 TTC28 IGFBP5 PDK4 ALAS1 IVD ASB8 SGCB SMPD4 SP1 MDK FSTL1 SPRY4 PKD1 TAPBP HMG20B DLD FGFR3 RLBP1 PXMP4 TMEM33 DNAJC3 ANO6 PYGL CRLF3 PIGM DUSP11 ELN PTX3 PTPRT ANAPC10 ISLR GPSM2 S100A6 AK3 NHSL1 CCDC3 TTYH3 NXN RAB5A FERMT2 F3 CREG1 RIN2 SUCLG2 PLEKHA3 ALDOC COLGALT2 CEP350 NUP93 APLNR TMED10 FNBP1 CYB5R3 TGFB2 JUNB SMO PHKG1 HS3ST3B1 HMGCL KCTD6 CCPG1 GNAO1 FNDC5 SKAP2 CPT1A TMEM106B NIPSNAP2 CSRNP1 CEP63 FADS1 NEK9 MFSD11 INTU PLD2 MSX1 TLR6 TMEM51 TMX3 POLA1 EXTL3 CRISPLD2 DHDH CHRDL1 TRA KCNJ16 PBX1 CHST2 PCDHGC3 MRO GBP6 ACER3 CSPG5 LRTM2 ECHDC2 FGFRL1 GPT2 NAPRT HBP1 CHSY1 GSTT1 AASS FCGRT CEP192 EIF4EBP2 LGALS1 ASF1A SPC25 TMEM135 SCPEP1 ACOT2 ALDH6A1 TMEM100 LAMA2 KCTD5 ADGRB3 ZNF496 ANXA5 COL4A4 SERPINH1 POFUT1 CBR3 RNF139 GNAI2 HSD11B1 CD302 ITGA7 CYBA GPT APPL2 SPON1 SLC43A3 JUN BCO2 ABHD4 STARD6 COQ8B FDXR PARP12 ETFA PITRM1 CD38 PLXNC1 BMPR1B THUMPD2 ALDH16A1 PLEKHG2 PNPLA8 RDH14 LTBP3 RFC1 SPRY2 UBIAD1 USP1 CHD1L GDF10 VEGFC PHPT1 SEC63 SYCP3 EXD1 IFRD1 SUZ12 NLN MDFIC DPF3 ADRA1A ITGA6 ID1 CDC45 TMEM185B OSGEP CNIH4 GSTM1 STK17B MGST1 HMGN5 KLF3 ABCA1 SQSTM1 TXN2 HSPB6 ZDHHC18 SASH1 SERPINE2 MT3 PTGR2 TRPS1 POR GRM3 DNMBP PPIC GLS SLC23A2 METRNL FBXO2 EVI5 FKBP14 RAB9A PXDN POFUT2 NUDT6 RSPO1 NUSAP1 PLEKHO1 PRDX1 HDHD2 GRTP1 NSUN4 CHD9 H2BC21 AOX1 HEXA TRPM7 ESCO1 GRINA ASPH SEC14L1 CYP20A1 DCLK1 NUDT9 GREB1 SLC30A7 HPS1 NDUFA12 ST3GAL2 MICAL1 CTNS ECI2 HSPB8 KYAT3 NME7 PHKB WSB1 HCFC2 PRKD1 PLA2G3 MBOAT2 WWTR1 SERPINF1 CHI3L1 PPP1R3G CIDEA PAFAH2 AP3S1 IFNAR1 RBL1 TMEM115 KIF11 GNG5 IL18 SLC33A1 ZBTB41 RGS1 NCAN CDKN1B UBE2L3 MCM4 QSER1 NRP2 PTGER4 PFKFB3 ALCAM MSN ELMO2 ZFYVE21 SNTA1 MRPS35 LMBRD1 TNIK MSRB2 TNC S100A4 NFIX CYP7B1 FZD8 UGT1A9 FRMPD1 POGLUT3 MAP3K12 GPC6 LAMP2 GCA SMPD2 TBCEL MYL9 LMAN1 OPLAH HAPLN3 CTSB NTSR2 CLCC1 GLUD1 RAP2B FKBP10 DMRT3 SIRT3 CTSD ACP6 COX11 FAHD2A TTC23 IFNGR1 MRPL22 ITPKC TEF PIGY PGM1 RIC3 IGSF1 RPA1 SOX2 BAALC DMRTA2 IL33 FUT9 DHRS3 REPIN1 DLGAP1 ZNF106 PTPN13 P4HA2 FUNDC2 SESN1 SLC30A6 GPRC5B PLOD2 USP24 ABHD14B ARRB1 SMAD5 RNF180 LIMS1 PPP4R3B TATDN3 WNT7A PIGV CPQ NRROS RRS1 HRH1 MRAS MAFF PRDX4 DGAT1 PABPC1 ASB13 DBI HDDC2 SREBF1 ZSWIM6 SFXN2 PPOX SEMA6D DPP8 NUDT3 DPH5 PRRX2 GPC4 PNP TSC22D4 MYC GSTZ1 SMAD4 AKNA TGDS NFE2L2 HUS1 PTEN LTBR LIME1 PDPN RPP14 FCSK UTRN AAK1 XRCC5 CRTC3 KANK2 POMT1 COTL1 SIL1 KBTBD11 LPIN1 PLA2G4B ECE2 RAB21 SKI C1S PRELID3A CCDC127 CCDC80 ABHD1 VPS26C COL4A5 SCP2 DTNA CTSC ID3 CLDN10 KLF2 LMAN2 CHCHD3 FAM156A GNG12 SSR3 ADRA2A MXI1 TRIM9 RSPO3 AMIGO2 BCL9L PTPMT1 TLE1 MID1IP1 ZNF148 LOXL1 NFKBIA HACD4 JAM2 ARHGEF19 GSR ABHD8 MLC1 GPR173 APOE TAF13 SAP30 LGR4 PPIL6 CAMK2D PER1 FOXG1 SOX9 GLO1 PHYHD1 AKT2 GRAMD2B ZBTB37 BCL6 UPP1 TOR3A LAIR1 NXT2 ING3 LYPD6 AGL TLCD1 SMC4 ABCD3 NEK7 DENND4C CTSF ITPRID2 BMAL1 TBC1D10A LFNG MRS2 MID2 MYH14 FBXL3 SLC25A23 SPECC1 MCC RSAD2 MCEE SLC20A2 EGLN3 DET1 SNRK SYNPO2 PIPOX LAPTM4A CNNM3 PAQR8 NUPR1 MTFR1 XPOT GSTK1 DBX2 FBXO44 HDDC3 LXN SORBS1 MAGI2 BLOC1S1 RNF182 NT5DC3 HIPK1 S100A16 PTN ITM2B PGGT1B HDAC4 AXIN2 PBXIP1 FBXO3 TCF3 ITGB8 DCTD NT5DC1 ANXA6 PCGF5 USP53 KCMF1 P4HA1 SFRP1 POU3F2 CCDC18 TNS1 PAQR3 NMNAT1 MAPKAP1 ZBED3 HNRNPA2B1 NUMB CLCN2 PFAS EMP1 CDH2 CTH ZC3H6 TTC12 HS2ST1 CD164 CBX1 AFF1 BTG1 OSMR SULT1A1 ACOX1 CTDSPL DCLK2 ARID5A DNAJC19 DUSP1 DEXI KCTD15 GCAT ATP1A2 TMTC3 PRPS1 RNH1 PCMTD1 SERPINB9 CPEB4 DBP ERAP1 NDRG2 SLC35D1 MYO6 AIFM2 TIPARP TRIM37 NEK1 NOTCH1 MAMDC2 SACM1L GOLGA1 PCK2 MAP3K1 TSC22D3 LCAT RCN2 EPS8 DAB2 HACD3 USP40 DZIP1L PKD2 SLCO1C1 PCCB GNPDA2 ZBTB20 PTPRG SETD5 SLC44A2 FMO1 SLC14A2 IGDCC4 SLC1A2 CIB1 NT5DC2 CLN6 ASAH1 IMPACT RRAGD SGPL1 OTX2 ITGAV ARL6IP6 SLC41A1 SOD2 KCNK1 RNF103 CDH4 MSI2 PIAS3 KRT10 LRCH3 NAT1 RABGEF1 CCNL1 CRY1 SLC13A3 TUBB6 HEYL SNPH S1PR3 NAAA PTGR1 PPM1B COL16A1 CLDN12 MTHFD1 ADGRA3 ASRGL1 PTTG1IP NBEAL1 BFAR LRBA HDHD5 EFEMP1 HLF EEA1 TSPO NQO1 SDC2 ST13 EDNRA LHFPL6 CCDC13 GOLPH3 LACTB2 ZEB1 HIBCH FZD1 AMHR2 ABCD2 DRC8 FBF1 LONP2 RAB34 SRC TRAF7 NFATC1 KREMEN1 ABCC4 TEX2 PARP9 CXCL14 KLHL5 TMEM109 TVP23B CRIP1 KLF9 LGALS3BP CAPN3 KCNIP1 TMPO ZFAND1 RRM2 LIN52 GRIN3A NFIB DERL2 MTREX VPS13D NUP37 HEXIM1 ATP13A4 ALDH5A1 LYRM4 SLC7A10 ADAMTS9 CIART CLIP4 KLHL24 DHX35 PDLIM5 PHKA1 HEY2 IGFBP2 ANXA2 IDE PIGS SDF2 LAMB2 INSR SDHA CUEDC1 COL5A2 MFNG ASH1L PNRC2 PSMF1 CTBP2 SPAG5 SKIC8 ELOVL5 ZKSCAN3 DOCK7 TRA2A PLCD4 SLC35B4 DHRS7 SFXN1 CFLAR BLVRB RNASET2 DENND2B ECHS1 FZD7 ARHGAP18 GLI3 CD247 KCTD1 PPP4R3A SNED1 CD14 SLC7A2 LGI4 CAP2 LPAR4 EDNRB CXCL1 UBXN2A CD63 ACSL6 BBOX1 TBL1X NOL4 FBLN2 PAICS SPR SEMA4B CTDSP1 SOCS3 BCKDHA APCDD1 MGAT5 ADORA2B NFIC TMEM38B ZIC2 HSPA5 ZNF423 BTD NCOR1 TMEM44 AS3MT ZFP36 SCG3 TEAD2 METRN CYP1B1 ARHGEF4 ELP4 CD151 THAP12 TIFA BOC FUCA2 ECHDC1 STARD5 ZNF219 CCDC102A RUNDC1 SUMF1 POLE4 IRF2BP2 LASP1 USP19 LAMTOR2 EVA1A ALG3 AQP9 IL13RA1 HBEGF BCL2 SGIP1 CNTNAP2 SUMF2 ADGRB1 COL23A1 IFT27 PPP6R1 TMEM161B TNPO1 IRAK2 ST6GALNAC5 PPARA GBP3 MIB1 RHBDF1 RHPN1 TPRKB WWC1 OGT TNFAIP1 SLC25A20 NR1D1 ADCY2 RNF144A CSDC2 VAV3 TRIM47 CMYA5 CTBS MYOC CLPB PCCA ZHX1 CUTC MOB1B MMD2 AJUBA GDF15 SLC38A3 PDCD4 CRY2 DDIT4L PCDH10 NDE1 EXOSC3 TM7SF2 BAG3 SELENOP G0S2 DUSP6 PAX6 HEY1 ACTA2 MAGED2 ERN1 ACADM SRSF4 SOD3 RORB SOD1 AIFM3 IDH3G SDC4 SPRED2 ENAH GRHL1 ADK CCDC50 FARS2 CABLES1 ATF5 GPX7 CTDSP2 PTPN21 MCUR1 LYPLA1 MFAP3 CDC50A CCN1 SLC19A2 NTRK3 GLI2 SCD VANGL2 FUCA1 AQP11 FBXO30 ISCA2 BCAP29 DDIT4 ANGPTL4 MMACHC TCF4 LGR6 FARP2 TMEM144 SREBF2 LZIC PIGH AQP4 COQ9 TMEM129 HSPA13 CGRRF1 FNDC4 LPCAT3 PDLIM4 PRKCD FADS6 DDO HIF3A MMD TM9SF1 IPO8 GRAMD1C RREB1 ARHGAP5 DNAH2 HMGCS2 GJA1 PAPSS2 ARMC9 VAMP4 KMT2C TPST2 CPNE1 GLB1L CCNB1 LRP4 NGLY1 WDR26 NPC1 FOLH1 KIF1C GPR137B CTNND2 CTNNA1 CRAT HES1 NIP7 D2HGDH OSGIN2 SOWAHC ITIH5 HEPH NR3C1 GHITM INTS8 CHST10 PEX11A PLAGL1 ADAM17 AMOT SLU7 ST3GAL4 UBA3 COG2 EML3 P4HA3 EMX2 TPP1 ACBD5 COPZ2 ID4 CDKN2C PFKM CKAP5 OTX1 GNA13 STK40 ARHGAP11A CD44 NMI WIPI1 GLUL ZFP36L1 SMC5 A2M ARMC8 HMGCS1 ETV5 POU3F3 IRGM MANBA GNS CEBPB ACADSB GALC GADD45G F2R ATP6V0E1 RARRES2 ARSK ZFP28 AZIN1 PTPRA MYH11 NR2F1
Column: 13073_2023_1207_MOESM2_ESM.xlsx-Cahoy_et_al-Astrocytes_Cahoy_et_al

Genes (1722): TRADD RRM1 LAMP2 BIN1 AJUBA PLPP2 RPS3 IGFBP5 WDHD1 ADM DHX32 ATP13A3 ARHGAP29 ERLIN2 RBM43 ARPC1B TMEM123 GAS2L3 SYDE1 SEC24D DDO HAT1 HIPK3 HNRNPAB KIF11 CDC37 FSCN1 THOC3 RPLP1 ENPP3 TRO NEK2 LDAF1 SLIT2 MRPL53 AAAS DLL1 B2M CDH2 MRPS6 COL4A4 TXNRD1 RARB S100A4 BAG2 GPX1 PPP2R5E TMEM176A TRIM25 SEMA3E STEAP2 NOL10 FKBP14 ZMYM1 RASA1 GINS1 BUB1B SPINT2 TNS1 CLTB RBM24 GGPS1 COMMD1 MKX RSU1 TUBG1 CNN2 HDAC7 PGD CEP41 ADCY1 MAPK8IP2 RBPMS LIX1L TUBB SCARB1 NPHP1 TAF10 SRI ESYT1 SLC7A14 REXO2 SAMD9L CYFIP2 MIPEP CRNKL1 SLC6A8 P4HA3 NME5 CARD10 HSPA4 LYN TAX1BP3 DOCK5 RASSF8 CDS1 TRIP6 NPM1 SLC41A2 PLXNA2 PLP2 BCL2L1 PTGR1 INTS12 MAD2L1 EMD TTLL1 AHCY COL11A1 MRC2 PCBD2 LAMA1 RHOC MITF CEP55 NR2F6 PAF1 ZFAND4 FHL1 FLNB SLC25A30 TNFRSF12A ITGA3 GNG8 PYCR1 MBOAT1 RNF19A PDLIM5 HYCC1 ELK3 RASAL2 EZH2 AFG2A HDGF TCF7 ST8SIA2 HLTF CTSZ STAM2 MAPKAPK3 KPNA4 WDR44 DYNC2LI1 PSRC1 BMP4 CENPT BCAP31 HSPA4L PRRG3 CCT4 TMEFF2 TSPAN17 CITED2 RPGR ABCG2 CENPO MTSS1 SUMF1 DDX20 TMEM160 ADCY9 GADD45A MAGED1 RTP4 FN1 CENPK SYAP1 CCDC71 NXPH3 CTF1 RRAS2 VPS26B SSTR2 SNAI2 TASP1 YWHAG SLC6A15 CYP1B1 PCOLCE SCOC ZDHHC23 DEPDC1B PCDHA1 NCK1 KLHDC8A PEX2 USP25 CPT1C HS3ST1 MYH10 MELK ATXN1 RTN1 ENDOD1 PPM1F AMOTL1 MGP SLC38A2 PHLDB2 BIN3 GSS WDR74 TEC MAPK1 GNPNAT1 UBE2C UTP11 SF3B3 B3GALNT1 GPR12 ARHGDIG PDZD2 CDC34 DCUN1D3 CTTNBP2NL RPS19 AVPI1 RAD51 FBN1 CDK6 FBXO36 IGF2BP2 MYEF2 RPL41 FBXL2 DRG1 VANGL1 RAPGEF4 SAMD12 SAMD4B GATA2 MPP1 AFDN C1QC SERTAD1 CCDC91 MYL6 EDN3 ADAM19 COMMD5 STARD10 RPL13 CNTF SMYD5 DNAJC9 NHP2 WWP1 RACGAP1 SLC7A8 CSRP2 SHC1 WDR77 PRDX5 PMEPA1 BAG5 HEXB NUP58 RAPGEF2 CD34 NID2 DPYSL3 NIPSNAP1 RAI14 NIPAL3 PDGFA PMP22 UEVLD MDFIC RBMS1 IFT52 TMEM167A RNF26 JAZF1 MEST NUTF2 CHEK1 RPS6 CCND2 GPC4 SYNGR3 IRF1 HACD4 SNX16 APOOL MXRA7 PAFAH1B2 CAMK2B NMNAT2 RGL1 DLK2 SDC1 TFPI IFITM1 STARD5 E2F8 SPC24 CDK7 STEAP1 FADS3 C1QA GSN ARHGAP1 LPGAT1 NSG2 IKBKG MAN1A2 KIF22 ANGPT2 ADAMTS1 NUP107 CSNK1D SCG5 VASN AP1S1 GSPT2 KCNF1 GFER KPNA2 IPO11 SMAD1 UGT1A9 MCM3 WLS EIF3C RAB27B ADGRG6 POSTN BUB1 VIM TAF9 PREP POLK CTSB TIMM22 PHLDB1 NPNT CUL2 CDC20 MKI67 CREM IRAK1BP1 EFEMP2 YWHAZ PIH1D1 PTRH1 CRTAP GLRX3 EXOC8 TRIP12 PLCH1 SCRN1 SLF1 PDLIM7 HSPB8 TMEM163 PHTF1 LTO1 CEP164 VRK1 EMB CDCA5 RAB29 ZBTB1 CDC14B MSRB3 AGFG1 AK5 PCBP3 TTF2 TOE1 TCEAL9 COPG1 SDF2L1 ASCC2 BASP1 FOLH1 SPTLC2 CSTB HCFC1R1 S1PR3 ME3 ASAH2 MED14 XRCC5 TACC3 CPM BAG3 ROCK2 RAN FKBP7 ACTN1 TRIM27 GMFB SUPT5H SHROOM3 VSTM2A ADAM12 CALM2 STX3 TCF19 CPNE8 MAD2L1BP ANK3 LRRFIP1 CCT8 CDH6 PPM1G FKBP1A SIN3B TALDO1 CCDC92 PAPOLA PAFAH2 KLF5 CD151 PARP3 NT5E MTA3 POLR1G BCAR1 RBL1 UCK2 FHL2 CTNNB1 CTNNBL1 PIGK M6PR ELOF1 ARHGAP6 COL5A2 CAPNS1 XRN1 NENF COL5A3 RAB22A PLCXD1 RIN1 PLS3 ATF5 TMEM140 BDNF RGS16 VPS36 H4C9 SEZ6 UBE2I CSNK1G2 ARPC5 PLK4 SAE1 PLEKHJ1 CCNB2 ZFX MOXD1 RBMS3 FURIN TSLIG1 SYNJ2 PLEKHF1 NUCLEOLIN EHD3 EIF4E3 NXT1 PEA15 PRMT6 NUP88 FBXO32 EHD1 ZWINT YPEL5 PTPN21 PSMC3IP IGFBP6 IFI35 RASSF5 NAP1L1 UNG CUL4B NFS1 TCF20 FYCO1 MCL1 TBCA HPCAL1 PGS1 USP18 EHBP1L1 CETN2 CYB561 DDR1 TGM2 PLA1A TMEM41A NXN PPP2R5C OLFM2 ITGA8 MCTP1 SLC25A39 SMC2 RIGI RCN1 NAT9 C1QB RAP1B NUCKS1 PRP4K HTR1B ANAPC11 BNC2 FRMD5 ALG10B CFH ZIC3 PDCD6IP CYBA NUDT18 CKS2 FOXD1 FBXO42 SNF8 EED EFTUD2 GPATCH4 RND3 LMNA LY6E CDKL2 CCN2 PLOD2 ERGIC1 MICU2 CLSPN NALCN CACNA1A MSN CPD RNF141 RGS8 MTMR7 CCNC SNRPE MAF ATP5IF1 LOXL2 RAD51AP1 MYO1E TRMT5 STAT1 TIMP3 HCK RPA2 MORF4L2 PCDHA4 SMC4 PALLD RPL13A GRIA3 MAP6 GOT2 CD44 FNDC3B ZYX PAFAH1B3 CD68 ATP7B NUP93 GSPT1 CORO1C MYADM CSF1 RARS1 RRAS DCAF12L1 AURKA GMPS ANKRD42 PSMC1 PSMB3 SOSTDC1 MYL9 CAPG PTPRJ MLLT3 RBFOX2 CENPP ERI2 MCAM CKS1B ANKRD50 TMEM63A LTBP3 RUFY3 KLF10 JADE3 TRIM46 ARHGAP20 TPP2 LRRC41 COL5A1 COL3A1 PNPO ALDH3B1 CDT1 RPL17 PPP2R1B HABP4 CAMK2D SPSB1 EFNA3 CCNA2 CTSH LGALS1 DDX1 GRB10 NABP1 NRTN CEBPD CDCA7L RNF125 STT3A CERS2 LRRC59 NTN1 WDR1 A2M DNTTIP2 TLN1 WDR70 GPRIN3 TMEM150A ATP7A THNSL1 MRPL10 NDFIP1 GNG3 PRELP SLC16A4 ME2 TXNDC17 BID RGS19 CTTN H1-2 RBL2 ZC3H12C TOP2A TGFB3 STAT6 GPX4 UBE2W NSUN2 FBLN2 CACNB3 MBNL2 SLIT3 PHYHD1 PDK3 HFE NUP62 FTH1 ARF4 SKP2 HSP90AA1 SEMA4F DOCK7 AP3S2 PCBP4 SLC25A24 WDR36 IQGAP3 TRIM67 SLC12A2 MRPL33 GPR4 EIF2S1 SH3D19 THBS2 GMDS RPL27 TERF1 ASPM PAK6 COL8A1 SH3BGRL3 ZBTB14 NUP205 HDAC1 S100A6 LARS1 STMN1 HMMR ZBTB10 BAMBI ARHGEF2 PROS1 NINJ1 RBMS2 DUSP4 COCH MMP2 DAB2 JADE2 ARFGAP3 MED28 PFDN4 CELA1 VAV2 PRR13 SCAMP4 ADAMTSL3 CASQ2 LGALS3 TRIM35 RFK FBLN5 CDK4 PLIN2 PFN1 TTLL12 ADGRG2 MTAP ADCY7 IFIH1 RFX1 UBE2D3 SPARC NUAK1 FLOT1 MTHFD2 FYRD1 MYO5A EIF3F AKAP12 LDLRAP1 IFIT3 JAK3 EPHX1 RNASE4 PKIG IGFBP7 SLC16A12 PAK1 TRIM24 CCDC89 ST3GAL5 ZDHHC15 SLC16A1 SAV1 DBN1 RAD23B ACSL1 AFAP1L2 MITD1 AP2B1 ENY2 ZDHHC2 TLE3 DDX41 ANTXR2 DUT IPO5 SUSD2 CCBE1 ELAVL1 DPYD PLPP1 AARD ELMOD1 IFT74 OSBPL9 MYO1D NR1H2 DPYSL5 RPS6KA3 GBE1 ACY3 LRRC8D DNAJC10 CTSD DLX1 MPEG1 BCL2L11 IL1RAP SGSM1 YTHDF2 TRIM34 PIP5K1B TCEAL1 FZD3 EIF3E TK1 PSME2 MAP1A VAMP3 MYH9 TMEM117 RPS26 PDPN RANGAP1 ASCC3 CDK17 ABLIM1 TGFB1I1 CAB39L NFE2L2 SEC13 COBL GCH1 TUBA1C ALDH1A2 RASSF1 HS6ST2 VEGFD CERS4 SFRP1 PCK2 MSRB1 SNX9 NEK9 SKP1 C1QTNF2 TSPO DNAAF5 MRPL39 CYB5B HELLS GMNN CHST14 CRLF1 ITPA DUSP14 NCBP2 HAPLN4 LOX TMOD3 WDR6 RDH10 PLCD3 IFIT2 MAP4K4 LILRB3 PDLIM1 TPD52 METTL27 GATAD2A LAMA4 FOXC1 SPAG6 PTX3 COPS2 ASNSD1 SAP30 PLAA MNAT1 IRF9 ENC1 IER5L CACNB4 CTPS1 GOLM1 PLSCR1 LZTFL1 TMEM64 PRPS1 EFHC1 MCM5 UCHL1 SPART CDHR1 TACC2 PRKD2 NEDD9 LAPTM5 PARD3B SHISA5 USP39 VAMP7 TMEM158 RAPGEF6 SERPINB9 GRK5 ARHGEF5 CKAP2 RPL32 CAPZB PRPS2 TEX15 RASSF3 NFASC RCAN2 TBC1D8B PTPRK TRPM6 CREB3 TNFRSF1A TMEM98 SLC16A7 ITGA1 CD24 ARMCX2 CLIC1 FOXG1 DDX21 KIF20A RGMB VKORC1 CSNK1G1 BRAF MXRA8 CCDC3 CD2AP SPATA13 BTF3L4 LRCH1 SLC35B4 CTSS LOXL3 OLA1 RFTN1 CYP39A1 ANXA4 COPS6 NCAPH DYNC1LI2 STAT3 UBE2B ITGB1 CCDC112 LPL CNTN3 DUSP3 CBX5 MAL MAFF EIF2B2 RAB8B BABAM2 GALNT13 DYNC1LI1 GJA5 CNOT7 KARS1 ARHGEF6 UFM1 AP1G1 EGFL7 SORD TIMELESS PTGDS HS6ST1 PDP1 CSNK1A1 PVR PAWR ATP11A C1S UBE2E2 STOM TANC1 HNRNPA1 MICU1 PRKG2 DNAJB5 ANLN SRA1 SLC12A7 ATP1A1 UNC5B CGNL1 ADAR LIG1 DSEL APP SRXN1 FZD5 LBP CEP192 ACSL5 SASS6 SULF1 CTBP2 COMMD3 PDGFRL DCAF6 ZMYND8 UBAP2 NETO2 CDKN1A TRPV2 EIF2S2 PAK3 ISYNA1 TTK NUSAP1 TPM1 ECM1 CYBRD1 IDH2 BRCA2 NUDT4 GATB TES CACNB2 NEDD4 ADSS2 YWHAH FBLIM1 CXCL12 ABL1 TMEM74 OSBPL5 SLCO3A1 MDM2 BMP6 ATRNL1 TPM3 CTXN1 EPHB2 BAIAP2 ELOVL7 MESD STK32A CDC42EP1 TXNL4A GPR85 IL13RA1 UTP3 RPL35 MAP4K5 CLDN2 DSP AP2A2 EEF1A2 TBC1D2B TCP1 EIF5A2 TBX18 NT5DC2 ERC2 ACTA2 GLRX RPL14 RAB5A CDCA8 C1QTNF5 NAP1L2 DUSP10 IGFBPL1 SLC10A3 LGALS7 IFNGR1 DDIT4L ANXA2 TIRAP SEH1L SEMA3C TAGLN2 IQGAP1 ASS1 EMP3 PTGIS CKAP2L GPR176 RPS20 CCDC80 VGF IDS MRGPRE NUP155 CRYAB ADAMTSL4 PXK WNT9A FZD6 KDELR3 PIPOX CDC42EP3 ERCC3 DHRS1 ACTN4 OGN BMF ATOX1 FZD7 EBP F2R UBE2N SCRN3 PCMT1 CELF5 WNT5A CALCA IPO4 SLC44A1 TMEM37 FLNA OSBPL6 LGALS3BP ABCC1 TSPAN4 FIGNL1 TMEM108 TSN FLRT2 CDK5RAP3 EHD2 RUSC1 CTNNAL1 RFC5 RRM2 MRPL38 CAMK1 RPL38 CAPZA1 SERPING1 B4GALNT1 SETD5 ETF1 CSTF3 ZRSR2 SOCS2 SHH EXOC4 NCEH1 XPO1 NSD1 SPTY2D1 GCNT2 IAH1 INTS5 TRIP13 AP1S2 CCND1 MCM4 SHMT1 TTC9 RPRM HIKESHI PRAF2 SAP18 B4GALT1 CCND3 EIF4EBP2 ANO6 TSSC4 DCN BTG3 SYNGR2 CD8B PLEKHG2 PFDN1 EMILIN2 APRT FOXF2 ESD PRC1 OSBPL3 TRIM59 PPP3R1 TIMP2 PLVAP TRIM21 SYT9 CTSK ODC1 SPHK1 UBE2G2 GPX3 POLE2 SCPEP1 CDC42 HK2 TUBB3 MPDZ RYBP PURB NEXN BICC1 PPCS PREPL PLA2G4A RUVBL1 PTTG1 REPS2 LONRF1 CKAP4 IGFBP3 PITPNA GOLT1B TPX2 ADAM9 TMEM106C CDK18 SERTAD4 DLGAP4 EMP1 NMD3 COTL1 IFITM2 PKIA ATP10A RPS27L MTMR9 LMAN1 NBL1 CHMP1B ORMDL1 GALNT18 FRMD3 ZIK1 TLN2 RCOR1 FRMD6 NAMPT FANK1 CDKN2B MED31 GFOD2 CXXC5 FSTL1 TMPO TESC DYNLRB2 CCNG1 SLC39A13 OTUD1 GLCE SCN3B FMO2 SUSD4 WNK1 LUM TNNI1 VKORC1L1 LTA4H KLHL29 TGFBR2 KIF23 AGPAT4 EFNB2 MAFK PTGS2 DAP LSM3 MIS12 COL1A2 GTF2H4 LITAF KPNB1 SDC2 GRPEL1 PRKAB1 OSMR INCENP SYTL2 LIMA1 RHOBTB1 ANKRD44 ORC3 SBNO2 AURKB ALG14 MSH6 EPHA3 CENPF SNX7 CAVIN2 GALK2 CHEK2 FXYD5 LYSMD3 S100A11 RBP1 CCNB1 PARP9 ASAP1 EML1 CASQ1 SH3BGRL2 SLC2A3 ACTR1B GRB14 PPP2R2A PALM2AKAP2 POLR3K SULF2 UHRF1 NCAPG2 ASF1B CMTM8 NUBPL CREB3L2 TM9SF3 MAP3K8 ABCB6 RSPH1 PIP5K1A SHB PLXNB2 PDE1A RNASEH2A LOXL1 FKBPL ECT2 ATP10D PEBP1 WDR35 RBBP8 NDN IRGM NMT1 ACOT7 ORMDL2 WTIP AP1S3 SMAD7 LIN7A SULT4A1 JAKMIP2 SAMHD1 C1QTNF12 KIF2C SCYL2 PHTF2 GLIS3 FBXW2 VPS41 MAPK11 BCAT1 ASNS SHCBP1 TMOD1 CAST SLC39A1 DIDO1 KRAS PRKAA1 ARID5B TM6SF1 FKBP5 TUBB6 DNMBP DNAJB4 PTBP1 DCUN1D1 RFC4 STX17 B3GNT5 ORMDL3 BZW1 TOMM70 ACTR3 THBS1 CHCHD6 VAT1 CALD1 TTC13 ELP3 SLCO5A1 TUFT1 SFXN3 SORBS2 LHFPL6 COBLL1 NANS UACA LTV1 ARHGAP11A COL6A2 PDIA5 TNFAIP1 NUDCD3 SLC67A2 ISLR AEBP1 NID1 ATG10 CDON HDLBP ANXA5 ARVCF H2AX PTPN14 MAEA ZWILCH SSBP3 THY1 AGTRAP RTN4 RPL39 SERPINF1 CENPA CTR9 GGA2 EIF2B3 KIF5C SPATA6 B9D1 BIRC5 PRKAG2 RAB32 HAUS1 TRIM16 MCFD2 WWC1 TXN SGPL1 MAN1C1 TUBA1B CD200 PIK3CB GGTA1 GSTO1 RPL36AL VAMP5 CELF4 CISH GBP2 CAPN5 CAV1 TMEM119 CYB5R1 SH3BP4 PLXDC2 KANK2 DNAI4 OCIAD2 TAGLN ADAMTS4 UBE2J1 ALDH1B1 MGST1 ACTL6A RBPJ DNAJC17 PARVA CAP1 EFNA5 B3GNT2 NECTIN3 SRP54 PLPP6 H3C1 PMPCA NES KIF3B CRABP1 PLCE1 DTX3L ZBTB7C CLOCK NAB2 ST6GALNAC2 LEPROT BEX3 IPO9 GTSE1 SDCBP SGO2 GEMIN6 NTNG1 CYLD RPL12 RFESD DGKG PACSIN2 MCM6 CHAC1 ARMCX1 AKAP13 ICAM1 KRTAP21-1 THOC6 CHST8 H6PD RCN3 SH3BP5 KIF20B SUOX USP14 EHD4 STK3 PSMD5 OCLN DDB1 ITPR1 DRC4 ZFHX3 TMEM45A ADA COL6A3 SGSM3 DNAJC14 UTRN S100A10 APEX1 ATAD2 TBCD AMOTL2 PSMC2 FLII MAN2A1 CFAP36 DBF4 TFDP2 TCTA SMAD6 AHNAK TCEAL3 FCF1 TMSB10 NSMCE3 PODXL ETS1 USP27X GTPBP3 KCTD10 CALM3 RGS10 SEC61B SPP1 TGFBI MMP17 CAVIN1 MATN2 RAD50 CD248 NCK2 WDR5 AGAP1 CLIC4 ANXA3 USP43 CDH22 PGPEP1 PMAIP1 AMPD3 CEMIP2 CP ARCN1 GABRB3 TM4SF1 ARRDC4 LMO7 EXT1 RNF32 PTRH2 MYCBP PDLIM2 DTL RNF19B INTS6 RPE TSPYL5 RPL10 NUDCD1 HSPB6 IGFBP2 PCP2 CD99 UBOX5 RNASEH2C MORN2 APBB2 ADIPOR2 ABLIM3 GCLC CNN3 MAL2 JPT1 SLC8A1 PTER FOLR1 INTU OSTF1 GAP43 ARPC4 DHFR RHOJ NEK6 TIPE1 MYO1C SKIL COL6A1 MCM7 NUCB2 SIPA1L1 SGK1 ENSA COL4A5 FOSL2 NDRG1 RAB3D MTPN HUNK FEN1 REEP1 GYG1 ARPC3 SMS MCM2 ELOVL1 HSPB1 STMN2 WEE1 CDCA3 NSRP1 PCBD1 IFT80 GNG2 LNX2 AKTIP EFNB1 TPM2 PRKCA LATS2 COL4A1 PRKCE CYB5R3 LACTB2 FOXP1 COLEC12 STXBP6 NVL OLFML3 PRKAR1B CHURC1 PHLDA3 LARP7 RND1 PLEKHA2 CDCA4 MCUB ZBTB46 CCT7 NAT2 CYB5D1 LRRK1 TMSB4X CALU C1QL3 PLEKHH1 CYP26B1 POLR2L SEC22B PKP4 GLA ACOT9 PDGFB DUSP5 TNPO1 PBK MSTO1 SYT12 MN1 PDE3B ANXA1 IFT22 FMOD WDR54 BNIP2 SIVA1 ELL2 PTH2R AEN ASXL1 SLMAP PLK1 PLEKHG3 BEX1 NPR3 TSR2 FBXL14 KLHL21 CALML4 CERS6 ELF1 IL10RB EIF4B SORCS1 BGN COL18A1 OGFRL1 OLFM1 ATP9A HMOX1 DIXDC1 TSC22D1 RNF6 CFL2 MRPL13 TAPBP EIF1AY TBCC HTATIP2 IFITM3 SPC25 AEBP2 STXBP2 ANXA7 NUDT21 CXADR PRSS23 ST3GAL6 NAGK ARHGEF18 TMEM43 KCND3 COL1A1 RAB26 CYGB CENPE MBD1 LIPA SRP14 HPRT1 DENND2A DLX2 CDR2 COPZ2 BACE2
Column: 13073_2023_1207_MOESM2_ESM.xlsx-Cahoy_et_al-Cultured_astroglia_Cahoy_et_al

Genes (161): PLIN3 ZNF134 TMEM161A MYO5C ARAP3 GAS1 SLC6A9 R3HDM4 RASGRP1 PTPRA ZNF8 PTPN14 TRIP6 LRFN3 NDP VPS16 TGIF2 ABCD2 DLC1 VAV3 QTRT1 ADAM19 JAG1 CAMK2B ZFHX4 LAMB2 SOX9 ADGRG1 TLE2 DENND2A PCSK5 ZNF264 GSTK1 DAG1 TMEM147 CDK6 LRP10 SLC12A4 POMT2 RBM42 ADGRE5 KLHDC8A ITGA7 BLM SIPA1L1 ILK PLA2G5 SEMA6D GLI2 NR2E1 POFUT1 GRIK5 SCAMP4 SPRY2 OSBPL3 ZNF446 DOCK6 ZNF227 RBCK1 PMP22 FBXO17 TMED1 RFXANK ACSS3 MEIS1 CD151 BTBD2 GJA1 KLHL25 SSH3 AKT2 TGFB3 KCNF1 RGS12 ACSL3 FZD7 SARS2 CDH4 ZNF419 NPEPL1 GNG7 HS3ST3B1 MLC1 ERCC2 SLC6A11 MCC LFNG SOCS2 RIN1 NPAS3 ARAP2 IRS2 SHFL GRIK1 GLG1 TBX2 ELOVL2 NR2F6 HMG20B SMO KEAP1 SLC4A4 LHFPL6 PIPOX SHOX2 PRPF31 KLHL4 CDH2 APBA3 PEPD NOS2 IRF3 MEOX2 SEPTIN11 EPHB4 NES WSCD1 MEGF8 ZNF20 ZNF211 SNTA1 CDH6 CARMIL1 ZNF671 CALM1 ITGB8 MAB21L1 B3GALT1 JUND GALNT4 RGS6 POLR1G CLIP2 CREB5 EGFR FZD3 GNAS ANXA5 EYA2 ZNF304 GARRE1 DMWD FGFR3 ZNF45 RFX2 LRP5 HSPBP1 LMO2 TEAD3 PDGFA PRKD2 ZNF235 CC2D1A SEMA6A SLC2A10 TRIB2 ACSBG1 BMAL1 ZNF112 ZNF606 EXTL3
Column: 13073_2023_1207_MOESM2_ESM.xlsx-Verhaak_et_al-VERHAAK_GLIOBLASTOMA_CLASSICAL

Paper: PMC10337060 (part 2 of 5)
